Paper: PMC5606860
Source: Rummagene, which extracts columns of genes from supplementary tables. Genes are given as human symbols even where the study used another organism, and not in the table's order.

Column: MGG3-5-570-s001.docx-0-Frequent_hitter_gene_names_131_total
Caption: on specific metrics (described below), and variants in genes with extremely high variation (Table **S1**)  Table S1. Frequent hitter gene names. Table S2. Genes with variants that passed population‐specific analysis filter in WES data in the Syrian cohort with WGS validation. Table S3. Genes with variants that passed population‐specific analysis filter in WES data in the Indian cohort. Table S4. Genes with variants that passed population‐specific analysis filter in WES data in the Filipino cohort with WGS validation. Table S5. Genes with variants that passed population‐specific analysis filter in WES data in the German cohort. Table S6. The IDs and genomic regions for the eight enhancer regions and two promoter regions for CASP9. Table S7. Genotypes for the eight individuals with WGS data in Syrian Family 1 for the variants in enhancer and promoter regions of CASP9  Click here for additional data file
Genes (27): CD300C SAP30BP CD300A ATP5PD ANKRD36 CLCNKB EXOC7 CD300E MTNAP1 CDR2L CDC42EP4 CD33 BTBD17 COBL A2ML1 AKR7L ARMC7 ACOX1 CD300LF CR1L CCDC7 CD300LD CPSF4L COG1 CD300LB CASKIN2 CDK3

Column: MGG3-5-570-s001.docx-0-Frequent_hitter_gene_names_131_total_1
Genes (25): H3-3B FOXJ1 GPR142 JPT1 EVPL GALR2 HID1 KRTAP10-11 RPL38 HRNR MIF4GD FBF1 GALK1 ITGB4 KIF19 KRTAP4-5 FADS6 MRPL58 GRB2 KCNJ16 KCNJ2 VCF1 KCTD2 GRIN2C FDXR

Column: MGG3-5-570-s001.docx-0-Frequent_hitter_gene_names_131_total_2
Genes (25): OTOP3 OR5H6 MRPL38 MUC4 PJA2 NUP85 OR4C46 OR5M10 DUOXA2 RAB37 OR4M2 OR1E2 NAT9 RNF157 SLC16A5 RECQL5 OR5F1 OR2T12 MRPS7 NT5C PCDHB6 MYO15B OTOP2 PCDHGB5 MAP2K6

Column: MGG3-5-570-s001.docx-0-Frequent_hitter_gene_names_131_total_3
Genes (30): TRIM47 LLGL2 UNC13D UNK TEN1 SRP68 ZACN SLC39A11 TRIM65 SOX9 ZNF208 ZNF100 TSEN54 USH1G TTYH2 SDK2 SUMO2 XKR3 SLC38A12 ERLN TPPP NHERF1 SLC25A19 SMIM5 SSTR2 ZNF714 SMN1 DYNC2I1 WBP2 DNAI2

Column: MGG3-5-570-s001.docx-2-Gene
Genes (6): KLHDC7A DGKQ HERC1 SACS ADRA2A SHOC2
